Paper: PMC11414385
Gene lists read by software from the paper's tables and supplementary files (Rummagene). Names were converted to human gene symbols, whatever the organism studied; row order is not kept.

Column: ijbsv20p4978s1.pdf-2-Transcription_Factors
Genes (24): ARID3A, CREB1, CTCF, E2F1, E2F2, E2F4, E2F7, ELK1, EOMES, FOXM1, HNF4A, HOXA9, KDM2B, MYB, NFYB, NFYC, NR3C1, NRF1, POLR3A, SIN3A, TBX19, TFDP1, ZBTB33, ZNF143
